Paper: PMC3241910
Gene lists read by software from the paper's tables and supplementary files (Rummagene). Names were converted to human gene symbols, whatever the organism studied; row order is not kept.

Column: v1.xml-TABLE_2-Gene
Genes (30): FASLG, IFI27, IFI35, IFI44, IFI44L, IFI6, IFIH1, IFIT1, IFIT3, IFIT5, IFITM1, IFITM2, IRF1, IRF3, IRF5, IRF7, IRF8, IRF9, ISG15, JAK1, JAK2, STAT1, STAT2, STAT3, STAT4, STAT5A, STAT5B, STAT6, TNFSF10, TYK2
